Paper: PMC9297641 (part 70 of 92)
Source: Rummagene, which extracts columns of genes from supplementary tables. Genes are given as human symbols even where the study used another organism, and not in the table's order.

Column: 12920_2022_1306_MOESM3_ESM.xlsx-GO_gene_sets_used_in_the_GSEA-Unnamed_208
Caption: Additional file 3. GO and KEGG gene sets used in the GSEA
Genes (589): MMAB, TARDBP, KRT17, TNFSF14, PPP2CA, PIK3CA, VAMP1, TERT, PTPN6, NDRG3, NPPA, EPAS1, WT1, FZD9, CAMLG, PEX1, HPS4, LAPTM4B, MRPL12, TRPV4, WNT10A, CACNB3, PTRH2, USP9X, RAD21, IL6, TIMELESS, ACADS, CD44, JAG1, PJA2, IMPG2, SLC12A6, LGALS9, LMNA, CAPN3, COL7A1, MYOCD, SOCS2, SRC, BRAP, FXYD2, PTPN22, GP6, SCNN1B, MICAL1, SNX2, GPC3, WNK3, CDK5R1, EDARADD, LGR5, AXL, PMAIP1, PPP1R12A, NEU1, SEC24D, PAWR, WWOX, FKBP10, GTF2IRD1, MKS1, TRAPPC1, EIF2AK2, ABCC9, SOD2, PAK1, PHGDH, PCYT2, PIK3R1, ADNP, SYP, LZTR1, RPS9, EZH2, STAT1, SORT1, STX1A, MAGEL2, CRLF1, STX10, RAB5A, DHX16, STAG2, NTNG2, SMYD3, MYL2, DYNC2LI1, MNS1, CCNA1, GSTO1, CASP8, BUB1, ERCC3, PGAM1, DDX21, BCS1L, LMBR1L, TRAF2, GTF3C5, NUBP1, TLR4, MKKS, RIPK2, CD14, SYT7, PRPF8, PTPRN, PSMF1, HOXA1, XPO1, UBAP1, MSH2, COG6, NLRP1, TBC1D23, MYL7, YTHDF2, KNTC1, ELOVL4, POLR2K, SIL1, RRAS2, CHRNA6, B2M, ASH1L, MCFD2, STMN1, GCDH, DMPK, LDHB, MAOA, MRPL27, IFT122, HBQ1, HMGA2, ERCC4, SLC6A9, UCP2, PTPRN2, NR2E1, YWHAH, NOTCH1, METTL3, CAB39L, BRCA2, ZFYVE26, CUBN, AHI1, UCHL1, DUSP21, SPI1, EXT1, SIM1, FZD3, TNFRSF18, RNASEH2A, BMP3, SNRPB, DDC, ALDH5A1, BRPF1, PANK2, SLC35C1, RERE, SIGLEC5, LSM2, SLC39A10, LIPE, KIF5A, CFC1, ATP8B1, DST, NPHP1, LSS, FARS2, PDPK1, FBXW7, MBP, REV3L, PAIP2, SPARC, PLA2G12B, STAC3, KCNQ2, NAGA, MYO7A, ADK, RAD54L, SPP1, RPL10, RAE1, GRN, NOX4, FXR1, SQSTM1, KCNA1, CD1A, RAF1, LRP8, GRIA2, NRP1, TLK2, SLC16A7, PLCG1, MEGF8, PDGFRB, RAB1A, HAVCR2, FANCB, PIPOX, ARHGAP17, CDC27, EHMT1, PROP1, RPS19, PSMA2, RAB23, DPP8, MYOG, ZDHHC2, PGAP1, CD33, SPTBN1, BRAF, TSC1, WDR19, SFI1, GFI1B, NEFL, CHST11, CNOT1, CDKN2C, LBP, KIF14, TMEM38B, OR4F5, RPS27, WNT1, ABCB6, RPGR, NME1, FOXRED1, PSMD3, DNAI2, ARX, CAMK2N1, ACADVL, P2RY1, ATP8A2, CLSTN2, DKC1, B3GALNT2, POGZ, PDGFB, BCAP31, ACTG1, PPP1CC, MRPS18C, UBE2T, RLN2, ADA, PSMD11, PTPN2, NCF4, CHST3, POLR3B, SMS, SOD1, TTYH2, PLCB3, RPL35, MASP1, WNT6, CNTN2, NDEL1, ATP7A, PTCD2, AMOTL2, THBS4, MAP1B, P2RY12, MST1, PAX1, VANGL1, SPTB, BGN, PKD1L3, XPC, ZBP1, PPP1R15B, PRKCD, MAF, NFATC3, PARG, ATG16L1, CAPG, ARNT, CCL21, CYP4V2, PRKCZ, TNFAIP3, COL11A2, SEMA6B, TRAF6, ACSL4, SLC28A1, BAG4, CREB3L1, POMP, STAT5B, LRRC8D, SDHA, GUF1, NOS3, CRADD, IFIH1, MID1, PIGV, NEK9, CALM2, KLKB1, SUCLG1, ANKRD11, SERAC1, PSMB5, ZIC2, FIP1L1, ALDH18A1, CEP192, CD74, SH2B1, FBXL8, RYK, CTNNB1, HCN4, PTN, ATP6AP2, SLC40A1, CCT3, AACS, RPL13, GNL3L, SCARB2, TRIB3, TBP, TFDP2, LPIN2, HINT2, PPP2R5A, MRPS2, MYH6, NTRK2, ITGB2, MYC, AZU1, L1CAM, VPS16, TRRAP, RAB13, NKX2-6, CHD1L, NUMB, TTC19, MUC6, SRMS, VIL1, THBS1, VWA1, NRAS, VCAM1, PTPRF, HIBCH, KIT, COL11A1, PLVAP, HDAC4, TBX3, PDGFA, SRCAP, POLG, ASGR1, CD40, IL1RAPL1, CACNA2D2, TXN, TBCD, COG1, BMP6, PTGER4, IKBKG, HECA, CDK5RAP2, SLC2A1, NKX3-1, POP1, ADAM17, PSEN1, RNF2, GHRL, GOLPH3, FLI1, MAPK3, RPS26, CDCA7, PTPN11, OGG1, POR, S100A10, CCL5, KRTAP3-3, OR5C1, CUL4B, RBM41, PLP1, ACVR1, CD40LG, SLC12A2, SEMG1, GTSE1, FYRD1, PTK6, FAM53B, CUL3, LRP1, LEF1, DEPDC5, NMT2, LIF, DDIT4, ARHGEF2, MEGF10, CBL, FOXP1, PRDX2, OGDH, PICALM, RASSF2, ATM, CST7, SLMAP, CD3E, CUL7, ACSBG2, AKAP4, MAP4K4, SLC25A3, RHOT2, MRPL30, MRPL44, NEFH, UTP14C, FOXH1, ABCG5, AP4E1, PEX3, SSR4, PACS2, ERLIN2, RPL23, ARID1A, MEIS2, CIB1, DYNC1LI1, ITPR3, NSDHL, NF2, RPL18, EDA, CRIM1, ARHGAP9, ACTG2, RPS15, LY75, CHRNA9, HBG2, BMPR2, RPS6KA1, PELI1, ATRX, RPP21, JAK1, TCIRG1, MUSK, PPP3CA, RXRA, CARD11, SIX3, KRT16, TPR, PHF12, DYRK1A, BAX, HAP1, MRPS28, CNKSR2, ARID4A, FLNB, CALML5, PCCA, TMEM63A, GOSR1, RHAG, NEXN, ERCC5, SLIT2, SOX13, RFWD3, CCRL2, CLEC7A, PREX1, NR1H4, NCK1, ACO1, KPNB1, PLEKHA2, SLC13A5, SLC25A1, HTR7, PIGG, FIS1, ITLN1, HIRA, ZMPSTE24, SLC30A9, PIK3CB, ERGIC1, PTPRE, BRIP1, ATP6V0A2, SH3KBP1, MVK, ADIPOQ, CCDC40, CAV3, SHH, ATG3, MATR3, MAPT, NMT1, RENBP, AGTPBP1, CXCL9, ATP1A1, FLNA, NRL, WRN, PLAG1, LFNG, TBC1D15, SLC6A11, TRIP12, USP10, ATR, ITGAX, CHD7, CD59, KLRC4, ATP6V1B2, UNC93B1, HK1, C2, CCDC28B, SLC4A11, GJB1, STARD13, HECW2, COP1, OPA1, SLC4A8, TNF, RIMS2, XYLT2, PPME1, SMARCE1, KRIT1, RAC1, KIAA0319L, CRTAP, PHF23, STK10, PKD2L1, TNFSF15, CNOT8, CCL3, GPR101, KIF2B, FANCA, UBC

Column: 12920_2022_1306_MOESM3_ESM.xlsx-GO_gene_sets_used_in_the_GSEA-Unnamed_209
Caption: Additional file 3. GO and KEGG gene sets used in the GSEA
Genes (576): ERBB3, MBP, MAOB, KLHL7, USF1, PLEKHF1, TPP2, C1R, CYP4F11, ISL1, GDF3, CYB561, OR4K1, ARF1, NME1, PPP2CB, NARS2, HMGN3, VEGFA, ATG5, ATP2A1, SORD, SNRPN, ATP6V0D1, MID2, NDRG4, MRPL19, CD96, FIS1, PLAGL1, NFE2L3, RIMS3, KRT18, PAFAH1B1, APP, LDHC, ACTR10, CFLAR, SLC6A12, COX7B, CNOT2, TAS1R3, PIGY, CALM3, FANCL, TRIP11, TRIP6, CRADD, CALCOCO1, CYP17A1, PSMD12, SLC25A12, CD47, DNMT3A, SEMA5A, RFC2, PFN2, IQGAP1, WNT7A, PIK3CG, YPEL5, CSAD, RPS14, SLC6A1, YWHAB, CD1C, RNF113A, CHRNA9, SLAMF8, NMT1, NR1D1, WT1, JUN, TLK1, VASP, BCR, UBE2A, VPS52, KIF7, PNKP, MAPT, PPM1F, HBZ, ABCG8, HECA, CCL25, MRPL44, KCNK15, TSEN54, RTTN, GJA10, MAP2K2, SOD2, IL21, ATP6AP2, POLH, FLI1, STAG2, OCRL, LAMB3, ARHGAP21, IL26, NTRK3, NAGLU, KCNN4, SECISBP2, MYOCD, TRAF7, TMEM126A, LBP, CDC42, COL11A2, RAB33B, NRP1, PRKAR1A, KLK7, TRIM25, CD19, PTEN, BAG5, SATB2, TECTA, CCRL2, KRT9, ARG1, FANCE, DCX, PIGC, CACNA1B, GPRC5B, ITGB3, MRPS28, CDK5R1, USP8, RPH3AL, MICAL1, CAB39, DDX6, NOTCH1, COG6, GTF2IRD1, NODAL, GLI3, ECRG4, RHBDL2, HRAS, TNFSF14, CALR, MRPS22, OR52L1, MAB21L2, LYN, CD28, MED12, RAB5B, PRDX1, TTC7A, KLHL22, AK3, RPS6KA3, FAIM, TUBD1, RAF1, CAMK2B, FGF19, TINF2, ODC1, CAPZA1, RAC2, RPL11, MYOC, RAB27A, STAG1, BAP1, MKS1, ZNF8, BSG, ZNF462, PRKRA, RYR1, AZGP1, ARHGAP18, SLC24A1, MRPL27, FTL, UCP2, PSPH, PXN, HSD3B7, CD4, SEMA6A, PCTP, MRPL35, PGAM2, EEFSEC, MCTP2, SLC15A1, PSMB6, PRF1, LHPP, SLC26A2, TUG1, ASGR2, TGFB1, STUB1, ATP2A2, ERCC3, ZBTB7A, M6PR, FBXW11, IRS2, RELA, MCEE, GMNN, SIRT7, OR5T3, AIM2, HBB, PTPRG, VPS33A, TBK1, PABPN1, IFT57, RRAS2, RNF138, GPC4, REEP6, PTPN6, RPL27, PLEK, NHERF1, DDHD2, PINK1, TNFSF13, MKLN1, NCF1, U2AF1, POLR2L, TUBB2A, SLC6A11, ZFP36, TRAIP, SPMIP6, CBL, SOD1, ANAPC5, OFD1, GTPBP3, CDC25A, BCAT2, GSTO1, ECEL1, PRSS12, ATM, PRKX, CLDN18, AP3B1, MAPK13, CDH23, AMT, CDT1, RPL15, HMBS, ADAMTS13, S100A8, RNASET2, PSMB9, VAMP8, ACO2, NUP107, CYP27A1, AVEN, PLCG2, MPL, COL1A1, BARD1, PEX19, ACOX1, PARN, LIPT1, PRKACA, PDE1B, WDR33, ALS2, SKP2, SMS, BBS1, CD36, TAL1, PPP3CA, ACVR1, SERPINH1, FANCG, WASL, JAK2, PRKDC, ARHGAP22, MAP1B, RGS2, MADD, PEX6, RXRB, CACNA1I, PECAM1, TTN, MDM2, SYT17, PPP3CB, NOL10, RAB3A, PRKAA1, EPAS1, MAD1L1, IMPACT, RPGRIP1, PLXDC1, MUC16, HMGB3, PSEN1, SLC29A3, ARHGAP4, UCN, PALS1, PPM1D, TMCO1, SMURF2, SLC39A4, ACTN2, ANKRD11, SLC4A1, DHX37, ZNF592, PRPH, NDUFS7, KCNK6, CXCR4, SLC7A3, PLEKHG2, CLEC1B, SNAP25, MYL4, SLC38A5, RILP, KRAS, AJAP1, MRPL2, NKX2-6, PSTPIP1, STRN, SH3GL1, TRIM8, STOX1, HS1BP3, SCARB1, SMARCC1, SMPD1, TSC2, PTPRN2, MFAP4, PDGFB, CCDC28B, CCL19, PTBP2, SASS6, NUP93, ITGB2, IL33, XRCC5, ITCH, NEDD8, METRN, ACTL6B, NUAK1, PIP, PPP2R1A, RPL35A, ZFP36L1, FANCM, NEO1, SIN3A, BMAL1, TRNT1, PIK3CA, ATP6V1B2, YWHAZ, DPH1, RPS6KB1, ASAH1, C5AR1, BGN, GYPC, SHH, BBS2, RRAS, TATDN2, RPL26L1, PPP2R5D, CARD9, NEFL, FLNB, EPB41L5, FLII, BCL11B, USP27X, PFDN2, MELK, MX1, PRKCD, RAB14, ZC3H8, TIE1, SET, FOXH1, C1QB, ALDOB, BMP5, KISS1R, ATP6V0C, SGTA, MYOD1, PREX1, PAX2, SPTBN2, CRLF1, SPTBN1, CUL4A, FXYD5, SH3BP2, SLC22A4, HSPB3, NRAS, PCYT1A, PTPN11, MYOZ1, TMEM33, ADAMTS1, TRAK2, RNF125, PLEKHA1, TEK, BAZ1B, CD40LG, DIRAS3, ATP7A, STAT3, MYL2, PAK1, MARVELD3, COQ9, GOSR2, ITLN1, SRF, NIPA1, LMNA, ZNF335, TNKS2, AVPR1A, LRP1, BAD, SLTM, BDNF, SYK, GNL3L, NOS1, SAMD9L, TNF, GLDC, RPS16, RNF40, IFT20, TTK, RDX, STIM1, TRPC4, ACOX2, TRAF2, XBP1, BCL10, MST1, RAD51C, CYBB, MYOG, CASP10, STX16, NUMA1, CCT6A, MAP3K7, OR6F1, ZNF81, KRT17, NEK1, SFMBT1, PHGDH, CRX, LRRN3, HIP1R, RAB8B, GUCA1B, GTF2E2, ARX, JMJD1C, SLC7A5, FANCA, ALMS1, GNAT1, LRPPRC, GMFG, ALAS2, MTMR2, CCS, SPTA1, ERCC4, LMBRD1, CCL23, PSMA1, NIN, LZTR1, DUOX1, HCN3, USP13, AP4E1, RIN2, MLH1, ATP1A4, NUP98, MTHFR, PSMA3, SPAST, AXIN1, NUP37, TRPV4, CACNA1H, STAT5B, JAG1, SURF4, TMEM14B, NPC1, IFT74, DCHS1, CCND1, RREB1, TLR10, ERCC6, OTX2, TLK2, SH3PXD2B, PKD2, NXN, ARMC9, ATF1, ATG3, PRCP, ERCC2, GLS, RGPD2, TAF3, ATP1A3, SIPA1, ADIPOQ, CDKL3, PEX11B, PRKCG, TRADD, MAD2L2, MEN1, RAC1, RPS7, RAB3D, CYB5R3, NIPBL, VDR, SORBS2, RSRC1, SORL1, CKAP5, LCK

Column: 12920_2022_1306_MOESM3_ESM.xlsx-GO_gene_sets_used_in_the_GSEA-Unnamed_210
Caption: Additional file 3. GO and KEGG gene sets used in the GSEA
Genes (565): AGMAT, NPR1, TNFSF12, SUMO1, VPS18, PRKAA1, TP53, VPS13B, SMARCC2, DIP2B, FBXO38, TBX3, POM121, ACTB, VPS37A, ARX, RAB4A, PEX6, NPPA, SLC15A2, PSMA1, DUSP6, ALS2, DDX59, LMNB2, UCN, GLRX2, PSRC1, HIRA, SMARCB1, BAX, MECP2, PUS1, UBE2J1, BMP6, S100A9, CHD7, SUCLG1, STIL, HK1, SUMO2, CLEC11A, SOCS5, PIGQ, CFLAR, ACAT1, BMP7, TBX19, MYOCD, SFTPC, TACC1, SRC, PSMB7, NAP1L1, CAMK1D, IDH3B, SUV39H2, ZNF706, SOD1, STK36, RANBP1, CEACAM1, HPS6, RRAS, SHC1, NAGA, PRDX2, BBS7, WNT5B, CUL3, SKP2, HYAL2, MKKS, GTF2IRD1, PTDSS1, KIF7, TNFRSF1B, ASCL1, KCNK9, ZDHHC6, LTA, PORCN, SMAD3, NAV3, TRPC5, PDSS1, KRT1, ZDHHC7, RBM11, MRPL35, ATRX, GLI3, PRCC, GHRL, INTS1, BCOR, PEX7, NSF, CD3E, HS6ST1, RYR1, SQSTM1, EIF2AK3, ATPAF2, SERPINB7, CKAP5, HLA-B, CBLB, CCDC28B, RORA, ATP6V0D1, CXCL12, TPSAB1, ANKRD27, EVC2, MELK, IL1B, WDR26, CBL, MAD2L2, PAM, SPP1, CD1D, SNX6, RAPSN, NEUROD2, RHBDF1, CALCA, PLA2G10, GALNS, UBTF, VNN1, TRIP12, PSMA4, BRIP1, TRIP11, RARRES2, CCBE1, SHH, MARCKSL1, RNASEH2A, RPL27, SPTAN1, CEP290, MYH11, BAK1, GNB5, BOK, CUL4B, FOXH1, MRPS34, NME2, SLC22A6, SLC6A13, KLHL7, EIF2B4, WNT1, COL11A1, MYLK2, ARHGAP24, CDK10, ZNF536, TEK, PRKX, MSH3, RARA, MEGF10, AFF4, ZC3H14, DHDDS, LSS, JUNB, POLR1D, CDC42, SYTL4, USP46, PRKCQ, MRAP, JMJD1C, HGD, ARHGAP23, CBS, ARHGDIA, POLG, PPP3CB, ATP6V0C, RAB34, MRPS17, NFE2L2, PPP1R9B, TMEM38A, KLRC4, PLA2G6, KISS1, PAX2, SFRP1, CDC25B, OR2A5, PPP2CA, VAMP4, AP4E1, NHERF4, PBX1, ADIPOQ, LDHA, ATP8A2, ERCC1, PLA2G2A, HLA-DRA, VAC14, POLA1, EPS8L3, NOTCH1, LEP, UBE2L6, SLC13A5, SLIT2, PTPN3, COL9A2, PFN1, SLC16A7, UCP2, MASTL, RNASET2, STIM1, TGFB3, RET, GATA5, ADAMTS10, NAB2, TCF4, SOAT1, USP47, C1QC, DCLRE1A, SREBF1, SOX4, RPS6KB2, CD38, PSMD13, RAB1A, PTPRC, BCL2L2, RPL12, ATR, RENBP, RHOA, JPH2, ATP1A1, OR2W3, PRLR, FKBP14, DOCK6, YWHAG, CBFA2T3, SYNJ1, PLCL1, ASXL2, RAB13, FERRY3, ABCD3, PMPCB, DDX6, SIAH1, PLP1, TGFB1, ITGB1BP1, CACNB3, SERPINA1, CDC25C, TRIP4, SRI, ATN1, TUBG1, ACY1, TRIM44, CINP, FANCL, FBXW7, HBB, XRN1, BAG4, SCRN1, ARRB1, PDCD5, RHOT1, TWIST2, BGLAP, IARS2, CAMK2N1, VAMP1, SNCA, SCN9A, DALRD3, TPCN1, NCAM1, NAPG, STXBP1, MIER1, TXNDC12, BST1, CAV1, CYB5A, SPAST, KRT33A, ARHGEF7, TRAF6, CHST3, BMP5, IMPA1, CDC6, FASLG, MPO, RRAS2, CD22, HDAC9, NSD1, DYRK1A, GNAS, AIFM1, ACTA2, MYD88, GK, BCAS3, BMP2, SH2B1, HORMAD1, PRRT1, FLCN, TWIST1, PLAGL2, YY1, SLC26A2, SPARC, NPPC, FGFRL1, RAB23, FARS2, MTMR14, PARP14, CRTAM, VBP1, NEK2, LGR5, AKTIP, MAP3K12, LOXL3, NR3C2, SLC30A6, BSN, PACS1, YES1, PIK3CB, ZYX, RTN4R, NCOR1, RNF113A, MTDH, SH3PXD2B, TRAIP, PDGFRA, SYT7, TUBE1, ACLY, SLC7A7, ELOVL3, PRDM14, PRPF8, SLC35B4, STAT1, ATP1B1, VPS35, ATP6V1A, PKD1, AFF2, ANKRD11, PICALM, OMG, IDUA, RB1, CASP8, PREPL, PEX14, TNFAIP3, KIAA0753, KRT18, NOS1, OR1A1, MFGE8, CRADD, STX1A, RBM25, SULT2B1, PSMB4, NPR2, RPS17, KCNA1, GFI1B, WNT7B, MRPL4, ATP6V1C1, NUP133, B2M, RPL17, ZNF462, VANGL1, LCP2, CTH, PITX1, PIGT, UBE2T, TGIF1, FKRP, SGPL1, SHARPIN, NIPBL, SNAP29, JUP, ARID1A, CD1A, SORL1, RPL26, SOX18, ANK1, WNT10A, AP3B1, HERPUD1, H6PD, PPP5C, VCP, TBC1D24, CD36, CCNB1IP1, TLR4, U2AF1, FIP1L1, PRKCZ, RXRG, NPHP4, TRIM26, LYST, GEMIN4, ATF4, TPRKB, PTPRO, PAG1, AMN, CAT, GRN, XRCC1, CA2, KEAP1, PSMD6, MAPK1, CYP19A1, GPAM, TMEM70, PIN1, SPRY2, HP1BP3, MPI, RIF1, RAB11B, MX2, PDHA1, SLC6A12, NLGN3, AP3D1, SEC24D, TRRAP, ATOX1, PRKCI, MEFV, CYCS, ASH1L, P2RY12, OR2AG2, COX8A, UBE2B, NT5E, PLK4, PSMA2, NOTCH2, MAP3K9, TFPI, BCORL1, NOS3, MME, ABHD1, PTBP1, TSKS, VEGFA, PPIB, F11R, NLRP1, MTFMT, RPS15, PARD6G, ARHGAP12, B3GALNT2, TFEB, TCF15, MAS1, CUBN, MTG1, PYGL, RAC3, PLS1, PHF21A, ANAPC7, CACNA1A, PDE4B, MCOLN1, SYAP1, LOC102724197, CAB39, UFM1, PRKACA, WEE1, MYOD1, SPTBN2, MYEF2, CD4, ROCK1, TSC1, AEBP1, DPP9, BGN, IL33, SFPQ, RAB6A, WNK1, THOC1, DHX38, TMEM67, AIG1, MAFB, TLR2, GPR101, USP27X, OR11H4, ATXN10, SP1, PIK3R3, AXIN2, PRPH, TTC12, PDE6A, ALPL, CNOT2, NSDHL, STAC3, CCM2, PSMD4, CNP, POLR2A, NFIB, ARL3, DERL3, WDR73, STX11, CD80, ITGB4, HTRA1, SSR4

Column: 12920_2022_1306_MOESM3_ESM.xlsx-GO_gene_sets_used_in_the_GSEA-Unnamed_211
Caption: Additional file 3. GO and KEGG gene sets used in the GSEA
Genes (565): PNPT1, ANLN, NIPBL, PAIP2, MAPK3, AOC2, SIM2, ETFB, BAP1, NUBP1, FBXL15, SBDS, PSMA1, SLC7A7, FKBP14, FRAS1, PLA2G3, KRT18, RFC2, RBM38, HS2ST1, JUP, ABCC9, TBX18, UBE2T, FANCA, CACNA1H, POLR3B, RALA, PPP3CA, NTRK2, CASK, ZBTB20, TFAP2A, ERCC4, MAPK8IP1, TF, PSAT1, CD177, ITPR3, TRPV4, SGTA, OTX2, RNF113A, SCARB2, PIK3CA, SLC8A1, THBD, EHMT1, CD81, TRPV6, FLI1, LGALS3, ZC3H12A, CHFR, DOCK8, BRAF, WRN, GLRX2, MECP2, DOCK7, CD33, BIN3, TYRO3, RNF125, SLC26A2, BBS2, ATP7A, ATIC, KIF14, MAGEL2, CACNA2D2, BTRC, NPHP1, STAT3, NR1H4, ATP6V1C1, RPS16, FCHSD2, TRIM44, CRNKL1, USP14, IDH3B, CHEK2, VAPA, ENTPD7, WFS1, FBXW7, CAPN5, RAB13, ZBTB39, CAV1, PAK6, EPS8L1, BCL6, MKS1, ISLR2, JAG1, TP53BP2, VAMP2, KRT33A, ATP1B2, NAGLU, SOS2, RHOT2, SMARCC2, POLR2B, SFPQ, DDHD2, BMP7, MORC2, DHX16, SAMD9L, PRKCD, RBM15, IDS, KCNB1, MDM2, SLC44A4, PSMB8, CDH2, SOD2, RRM2B, ASCL2, ATP1A3, USP40, RSPO2, PEX1, OR2T29, TRIP11, KCTD10, NOTCH2, BDKRB1, PTPRC, MRAP, ATP1A1, LAMA2, CDC25C, TMEM100, HMBS, COIL, MEFV, ASRGL1, SEMA3E, CYCS, NHERF1, CLIC5, LGMN, BAD, CAV2, LCMT1, FADD, RPS27, SVIL, ATG3, RFX2, SMURF2, KCTD17, PCBD1, SMPD1, PEX14, CD247, ATP6AP1, OR52B6, ACSS1, PSMA2, LPIN3, ACP2, ACADSB, UTRN, ZAP70, TNR, ATM, VCP, TSC1, XRCC5, MNS1, GSTO1, NEFH, SYTL3, SNX3, ETFA, FOXH1, VAMP1, PDE6G, ZBTB24, MAP1B, LAMB3, SLC33A1, RPL18, HK1, PRKCQ, NRAS, RAD1, NTHL1, ATG5, VPS4B, CD86, BMP5, CALB1, EPM2AIP1, DNAJC6, SEMA7A, SMAD2, TMEM109, TFRC, LHX1, MEF2C, ANKRD27, ABCE1, PDGFA, HNF4A, PFN2, SCT, ZNHIT3, THUMPD2, NEO1, XPO1, CD1C, TGFB1, VDAC1, ATN1, CASP2, DLD, STX7, RAPGEF6, SLC6A9, PPT2, TNF, ALG11, TBC1D10C, NUP133, PLA2G4A, DNAJA3, STC1, CAT, OPA1, SMTN, PTPRS, PDGFRB, SFRP1, MGP, LRP6, MAP4K2, BAG3, GHRL, KISS1, STX16, TGFB3, CD200, IL6, FAT4, PRKCZ, BBS1, ORMDL3, CTNNB1, TCF7L2, MCOLN3, SCN5A, UPB1, SLC4A1, CXCR4, MAB21L2, HTRA2, CBL, PKIA, POLH, MFHAS1, SCNN1A, GRIP2, GP6, ATP6V1E1, MFSD8, SIGIRR, TAF1, PHYH, KIF13A, BBS9, TRIM24, POGZ, LYN, BTC, B4GALT7, SLC9A1, RAB3A, DARS2, CUL4B, PPP1R16A, RPS6KA3, BOK, ARRB2, CLOCK, RAE1, GATA5, RUNX1, SRF, CTDSPL2, CACNA1B, NGFR, MAP4K4, MRPS7, UNC13A, BCR, SERPINB7, SLC3A2, PSMA3, SERPINF1, ZNF335, FRMD4A, NDUFA13, VRK1, SLC6A13, XRCC3, RAP1GDS1, NIN, STAG2, ALS2, RPS29, MYD88, SAMD9, RAB27B, SRI, RPL5, BAZ1B, CLCN7, PIK3C2A, CASP3, PIK3R5, NDUFV2, RAB5A, TLK2, NOTCH4, FZD5, REST, LRRC59, PBX1, DGCR8, PORCN, KIF23, PMS1, HAVCR2, PTEN, NDUFS1, PIGO, SUPT7L, BMPR1A, MYH6, RNF146, SET, NKX2-6, CAD, HES5, TGFB1I1, RPL3, DGKZ, PRKACA, TREM2, TBL1XR1, PIK3C3, MAP3K11, PIK3CD, SLC8A2, PRKAR1A, GM2A, CD74, TNFSF9, PKP4, PHF21A, OR1G1, GTF2IRD1, DNMT3A, TMEM127, RBX1, HIP1R, FZD6, NDP, INPP5E, ATP2A2, MST1, SLC16A2, PLEKHM1, KCNN3, PARD6A, ALKBH7, PDGFB, AIFM1, PBX2, PKD1, SLC4A4, SOAT1, ATP2B4, RAB23, PEX10, PIGQ, PLSCR1, HADHA, LMNB1, SPATA2, NDUFS4, FAM50A, ITGB5, CXCL14, CPT2, LARP7, CACNA2D3, TAF2, TRAPPC4, RSPRY1, FGD3, STAT5A, PRKRIP1, TRRAP, STXBP2, SMAD4, ECEL1, CDKN1B, ACTN4, ABCB1, ITCH, CDK10, PDE2A, FEZ2, AK2, FBN1, MMP2, OR51T1, CORO1A, SIAH2, TERT, LEPR, KRT17, PTPN13, P4HB, CNOT2, SIX4, ATRX, TWIST1, C5, NAP1L2, EBP, S100A12, RB1CC1, RNASEH2A, MAPRE2, NPR1, NFKB1, TNFSF4, PPFIA4, POLE, CHMP5, NF1, RETN, WAC, LIPF, VPS13B, CDC20, XBP1, RIC8A, PGK1, TNFSF14, UBE2D1, CRAT, SEC14L1, RPL13, SNAP23, ARX, VPS35, PKD2, KDELR2, CD302, ATP6V0B, TOPORS, CAST, KCNMA1, AGPAT5, PRKAB2, SNCA, ABHD6, CD1E, TMEM67, WNT7A, PTCH2, STXBP3, CCDC62, DDX3Y, DNAJC19, TBCD, CLDN16, ADAR, VDR, CCNB1, FYCO1, CPNE3, DDX6, TRMT1, SMO, RFT1, POLR3D, CUL7, ANK1, HDAC4, PPP3CC, WDFY3, KRT6A, RFWD3, SPTB, PDGFRL, KLF4, PIGT, FGF23, VIL1, MTMR3, RPS27L, PHLDB2, TBX15, AFF2, UBL5, PKN2, ANKRD11, MAP4K3, IMPACT, EP300, RANBP2, WNT2B, RPS19, PSMD5, BNIP2, LMAN1, CDC6, HIBCH, PSMA5, ITGA7, NPY2R, CLIP2, SFMBT2, GBA2, MFN2, ABCD4, FAS, DPM1, AGPAT2, RAB11B, WNK1, RNASE2, LTBR, MPPE1, NPC1, PPP2R5D, ALDOB, DERA, IDH3A, BAK1, RPL35A, OR8J3, PARD6B, SIN3A, RAF1, PSEN1, COG8, PINK1, PTPN2, POU3F4, AKTIP, RYR2, TP53

Column: 12920_2022_1306_MOESM3_ESM.xlsx-GO_gene_sets_used_in_the_GSEA-Unnamed_212
Caption: Additional file 3. GO and KEGG gene sets used in the GSEA
Genes (559): CDC50A, BAG5, SUPT6H, RHOA, STAT5B, DPM2, RSPO3, SPP1, NUSAP1, FANCG, KIT, ATN1, PPM1H, RERE, BMP7, RAD21, FOXK2, PITX1, NPR2, PEX14, DLL1, ZFAND1, FNBP1L, CALB2, EPB41L5, LAMP1, PTAFR, PPIB, GNAS, MFN2, PRDX1, SPTBN4, PLD1, BLK, CHD7, IFITM5, MAPK8, SLC33A1, OR51E2, SULT2B1, LIMK1, UMOD, PPP2R3C, POLR3D, FAM20C, RUNX1, TCIRG1, PORCN, MX1, SF3A2, PHF1, TRAPPC6B, TLR4, ATP1A1, WT1, SMAD3, SEMA3E, SLC8A1, ARHGEF6, EPM2A, PIGL, DERL3, AARSD1, ACTG2, NUP85, HYOU1, NSF, FXYD1, NDST1, ZDHHC9, ZCCHC8, CFL2, LGALS12, TAF15, BAZ1B, MNS1, CTDP1, SHH, RDX, UCHL1, C5AR1, NMB, PRKDC, KCNJ10, DDX6, STIL, TAF4, PNPT1, SEMA5A, PIGY, CCL3, DES, SHANK3, PDHA1, SLC6A4, ABCB4, SRPK2, RNASE3, PICK1, COPS3, PMP22, LFNG, GAL, ATP8A2, MYSM1, TGFB3, PAK1, SH3GL3, PBK, FBXO31, EFTUD2, LDLR, B4GALT7, USP44, UFM1, PEX3, MIA3, CAMK2N1, SOX13, RYR3, RAB11FIP4, SLC22A13, GMNN, SLC26A2, MED12, SH3BP5, RAB3D, FZD5, MMP2, SOS1, ALS2, YWHAG, GTF2IRD1, KALRN, SLCO2A1, ASH1L, PHOSPHO2, FSCN1, RPS27, ACAT1, HDAC4, TLR9, TNFRSF10B, TSPAN14, AGTRAP, SORBS2, LRP5, XYLT2, SMN1, TP53, RPL14, RASA2, ROCK1, USP9X, CDC25A, UQCRC2, NPM1, ZBTB16, GATA2, SMAD4, OTX2, PGK1, BMP1, LTK, ANXA8, PIK3CB, RAP1A, WAS, AP1G2, MCTP2, PSMD7, TBX22, TFAP4, PHB1, CBL, HLA-DQB1, RELA, PRKCZ, ZSWIM6, RBM28, PKD2, CLEC2A, PRKCE, BAX, IDH2, ZBTB5, EXTL3, GLT8D1, SH3KBP1, DMRTA2, RPS21, COL11A2, COASY, HPS5, CAMK2D, TMEM127, RAF1, HMGCR, GATAD2B, AXIN1, KLHL21, VPS13B, ABHD1, UBE2T, PABPN1, ITCH, NOLC1, GATA1, EIF2AK3, PSMA4, CP, CD1D, RPL10, ATP1A4, MRPS2, PLAGL1, PIF1, TOR1A, SERPINB11, CPNE1, SYN2, POGZ, BMP6, KRAS, DOCK10, GALT, DACT1, SDHD, SH3PXD2B, CACNA1H, SCN9A, VCL, OR6F1, ACOX2, ADAM9, TFRC, USP6, TIMP1, GLRA1, YOD1, SDHC, HLA-DPB1, SLC25A23, MEFV, CCNB1, CD40, VPS53, LRPAP1, ELN, GAB2, USH2A, NAP1L3, ARRB2, HEXB, RFPL1, NUP153, POM121, MRPS28, RNF170, VAMP8, PRKAA1, SH3GL2, PDGFRA, TNIK, PTPN6, SPRY4, WAC, NGLY1, HAP1, PPIA, MCOLN1, LMOD3, SSH1, PPT1, AP3B1, FZD8, PDE6A, WNT3, RHOB, FTSJ1, TNFAIP3, PSMB9, GMPPB, ARK2C, AHR, NDUFA13, GORASP1, TBCD, LBR, ENTPD1, PEX26, PSD2, IKBKG, ALOXE3, PHGDH, PEX12, RAB5A, CUL4B, SIX3, GTF2E2, FOXE3, ACTL6B, GPR148, ARF1, TSEN2, PIK3CA, WDFY3, PEX7, NPR1, RXRA, ATP2B1, SYP, HES6, KCNJ13, PSME1, MUC5B, CDC27, SKI, MID1IP1, NPLOC4, TRIP11, NOTCH1, SREBF1, WNK3, IL25, SOX18, LARP7, PSMA2, RAB27A, CSPP1, BCL2L1, ATP6V1E1, PRKCD, SORD, FAS, CD74, SETMAR, STRN, TWIST1, ZNF207, PIGV, GTSE1, CYBA, PSTPIP1, SLC16A3, PSMA3, NEDD4, SAA1, CD36, RNF113A, TMOD1, NR1D2, SLC25A1, LMNA, SLIT2, NEK9, ZDHHC16, WWOX, PTPN12, NAIP, PMS1, PSMA1, TGFBR2, RALB, BBS2, COL4A4, SYTL4, BCR, LAT2, CHEK2, ARL3, TRPS1, ARX, PTPRO, DMPK, IFT52, STAR, CLEC1B, ETFA, NUCKS1, ASCC1, OXA1L, TPD52L1, SLC6A2, KLK7, NT5DC2, ZBTB11, NME1, KIF27, NCOA5, SLC7A1, CLTC, MFGE8, PPM1F, SGPP1, WDR1, FEZ1, KIAA0586, DDX54, PBX1, SLC22A6, GHRL, RBM22, TGFBI, RPL15, ERCC6, JMJD1C, OR2T2, SRC, CLCN7, TNFSF9, PLEKHA1, PIK3C2B, ITGB7, THBS1, ADSL, ASAH1, ZNF91, KLHL9, MAD1L1, MAD2L2, NSDHL, PINK1, PDHB, TFG, SLC19A1, VEPH1, DHX29, CEP57, RSPRY1, TREX1, CHRNA9, PSMA6, TPP2, BOK, COL11A1, CDH1, PPP3CB, CRTAP, COG7, OFD1, HTRA2, DYRK1A, KIAA0753, NRAS, IL20RA, KRTAP4-3, PIN1, PLCB2, MYO18A, SON, FADD, NTRK1, KRTAP26-1, KCNH2, EIF4G1, NID1, HMGN3, ACE2, BMPR1A, XYLB, ATR, TRAPPC2, COL7A1, CDC40, NUP214, WNT9A, SYK, PCSK5, SOD1, NKX3-1, UBE2D2, RARB, FANCE, NAPG, ITGB1BP1, MYO9A, ACHE, PPFIA1, PEX19, P2RX7, COX8A, MYOCD, EXOSC3, C3, PIK3R1, PDE6B, MPZ, MRPS7, CAV2, ACVR1, ITGA3, PKD2L1, PTCH2, BRCA2, LGALS9, SLC6A1, UBE2Z, VRK2, BNIP3, VDR, RPS17, PKIB, EVC2, MAB21L2, MMP9, ATG16L2, MTAP, FLNA, SSH2, CANT1, SMPD3, OAZ3, TRIAP1, PRKAR1A, RPL4, NUP37, RANGAP1, POMT1, SPTBN1, PDGFRB, TPR, POLR2C, FANCF, PDIA4, TPM3, CA8, GDAP1, HAO1, PGM1, CASP1, CCBE1, PDGFB, RPL18A, MPI, FGFR3, CAPZB, DGKE, CHRNE, NTF3, ITPR3, ATF6, NIPBL, RGS2, CASQ1, RFC2, CCL2, SMAD1, BST1, CD81, SOX15, LANCL2, SVIL, DENND1A, KIF14, PTPRJ, YWHAE, RBM3, NCBP1

Column: 12920_2022_1306_MOESM3_ESM.xlsx-GO_gene_sets_used_in_the_GSEA-Unnamed_213
Caption: Additional file 3. GO and KEGG gene sets used in the GSEA
Genes (547): ATP1B3, UBE2Q1, GOLPH3, SCARF1, RAD50, PRCP, GLRX5, C1QBP, OR2W3, GPT2, SPTBN2, NPPA, CAV3, SMO, PSMB10, NR3C2, BMP8B, OXSR1, FANCA, FH, BTG2, DNMT3A, JMJD1C, CDC50A, CUL4B, USP2, CCL3, RRAS, NDUFS8, EIF2AK2, POU3F2, BCL6, PLA2G6, ORMDL3, SOX6, SULT1E1, FANCL, MST1, PACS1, PPOX, RAD21, SULT1A4, OCRL, INS, LAMA2, DYSF, RBM8A, ATXN2, BCL11B, RAN, MME, TSEN34, CRLF1, MTHFR, RNF185, KRTAP1-3, AZU1, BST2, RRM2B, PTPRK, IFT52, NTSR1, ADAMTS10, RASA2, FXYD3, GALNT2, BLOC1S3, PIGO, MED12, SYMPK, PLXNA3, G3BP2, EPB41L1, CSPP1, CALCR, TBC1D10A, SATB2, RAP1A, SULF2, STAR, ERCC3, VANGL1, TOE1, SFXN1, PPP1R14D, MMP14, RAD51C, PRNP, PSMA5, SKI, RPS24, SLC8A2, RHOC, ATP6V0C, PIK3C3, POP5, PEX13, CDC42, CD1E, MOSPD3, COASY, DVL1, HOMER3, MUC1, PMP22, RB1CC1, PRPF8, PPP1R9A, SYPL1, FBXW11, UTRN, VPS13B, BAX, PNKP, CPNE5, LYAR, MX2, PDK3, CCL3L3, RPL35A, NDUFAF1, SLC35A2, PPP2CA, HEXB, PIK3CA, ACVR1, WNT11, RPH3AL, LIMK1, HSD3B7, RPS7, MAB21L2, IQGAP1, NODAL, TLK2, IREB2, PPIA, HPRT1, ARG1, KDR, EGLN1, ZP3, GATA4, MKS1, AMN, TGFB3, CDC25A, SCN9A, ZC3H12A, KIF22, NAP1L4, STIM1, RERE, TMEM67, NOTCH2, PDGFRA, TGFBR2, CASK, CNGB1, FAT4, SYP, COX6B1, TANC1, PCNA, TXN, RET, NPY2R, SDHB, RPL19, PSMD8, RTP2, BRCA1, CD74, TRIB3, CDC20, ATP6V1G2, CARD8, NEFH, RGS2, ACVR2A, EZH2, ZBTB16, ITGB8, TCOF1, ABCC12, GTF2IRD1, CLCNKB, NDN, TRIP11, SNAP29, ANXA8, MRPL37, HCN4, WT1, ERCC2, STAG2, HCFC1, NUMB, LPXN, ATP2B1, ERCC6, LRRC59, MYO9A, CD14, ARID2, ADAM17, TMCO1, GNG8, CDKL5, SYT7, RNF2, PIGV, PLA2G3, TGFB1, TIFA, TP53, STAMBP, CD8A, SIRT7, RPL26, FCGR2C, MPPE1, CHD7, THOC1, CA2, AP1M1, INTS1, TSC1, LEFTY2, LRP1, MAPKAPK5, PKHD1, CD40LG, SMARCC1, CAV1, PTPRF, EXOSC1, OR4C15, ATP1A3, PHF21A, SOCS5, SLAMF8, SNRPB, COX5A, NCF1, HLA-B, CIC, LLGL1, PLCB3, LRPPRC, DEK, CDC27, MEN1, SHH, UGDH, DENND4C, MTMR2, TAF4B, PRKDC, TRIM21, ARHGAP22, RLBP1, TWIST1, AFG3L2, WAC, SOD1, ARL6IP6, RPS3, NUP153, ARHGEF10, MYH6, VAMP4, ABCG1, VCAM1, PLEKHA2, RPL5, SORD, NEDD4L, SPAG9, ACP5, ARNT, ECE1, GAN, NDUFS2, HMOX1, FXR1, SRP54, TWIST2, NETO2, WNT10B, RSPRY1, FREM2, BAG3, RNMT, LIPT1, ARSB, PLXNB1, PIM1, GJB1, NUP214, SLC43A1, C3, PSMA4, RELA, LYN, ITCH, IL17RC, MAX, RAP2A, USP7, USP9X, AXIN2, TPCN1, CFC1, CD19, IFT20, PRKAG1, SEMA3F, UBE3B, CLEC12B, SBDS, AKR1C3, ALOXE3, NFKB1, AP2M1, PDK1, ARHGEF5, NDP, CD44, HYLS1, SRC, RASAL1, TRPC5, LRRC56, PSME2, USP44, GTSE1, ATP7B, HDAC3, CDC14B, AGRN, PRKCD, LZTR1, RPS6KA1, COL1A1, NRCAM, NOL3, TBCD, CCR6, SPTA1, TLR3, USP1, ZAP70, RNPC3, PARP9, CDC25C, SEMA5B, DSEL, UROS, SCO2, CAMK1D, SLC9A4, ADIPOQ, RPL22, SIRPG, OFD1, CAMK1, PLCG1, MAPKAPK3, GUSB, RPS19, SLC45A1, MCTP2, HOOK3, MAK, LMBRD1, NEFL, RAP1B, PGAM2, OR5K2, SPATA7, GDAP2, N4BP1, PKIA, TNFRSF10A, EBP, PDE6D, PODXL, FOXH1, PRKCE, COL6A2, RFWD3, EXOSC4, STX1A, ERCC4, STAC3, PPP1CB, NME2, FLI1, P2RY1, CCL5, TNNT3, RASIP1, FBF1, ELOVL4, PRKCI, TCHP, TPT1, CASP4, PTPRA, PAK2, IARS2, ATP2A1, ACTG1, TP53INP2, BNIP3, SEMA4A, NXN, RREB1, STARD3NL, SLC23A2, RBM4, MMP11, GCM1, DACT1, CDH1, GPR55, TBX3, TFDP1, PORCN, PRKCZ, FLNA, PYCR1, DGKD, EIF2B1, KCNH2, ASPH, PLK1, GDF3, NTRK3, PTTG1IP, RNF14, TGFBR1, PIK3CD, RAB33A, PTEN, PEX19, NRAS, HYOU1, MKLN1, GLS, SOX10, JPH4, ZNF592, TNFRSF14, PHACTR4, EMD, LTBP3, MAPK8IP1, SLC22A1, USP27X, STARD13, CTTNBP2NL, PIGY, STMN1, RYR2, VPS33A, PSMA7, SLC8A3, MTMR9, SMAD4, VEGFB, PTPN11, SP3, CD36, SCN1B, RPS17, NR1D2, ATP6V0E1, FLAD1, UBE2D3, DDX47, PLAGL1, POLRMT, SFPQ, RAB27B, TBXA2R, REEP1, PDZK1, RARG, PRKAB2, ISG20L2, TNF, GTF2E2, SMC3, ADAR, FANCD2, NR1H4, TRMU, PSMA2, PENK, TUBA1A, RAC1, MID2, PIAS4, TUBGCP6, ANK1, OTOF, PIK3R1, TBX22, C5AR1, TREM2, ATP1B1, GLI1, ITIH5, IKBKG, PTGER4, ZFP36L2, PMM2, SCARB1, NAPA, ACTR5, ACTB, MAPK1, POLR2D, PDP2, RPL17, DIAPH2, ANKRA2, ROCK1, SMAD2, HOOK1, PTPN6, TIFAB, ZNF703, MEFV, PKD1, MAP3K12, SLC9A1, CALCA, ABCC11, SAMSN1, NUP188, FGFR3, GPRASP3, CD59, FZD9

Column: 12920_2022_1306_MOESM3_ESM.xlsx-GO_gene_sets_used_in_the_GSEA-Unnamed_214
Caption: Additional file 3. GO and KEGG gene sets used in the GSEA
Genes (548): ESR1, LAS1L, PRPH, TRAF6, TEK, NHERF1, CRLF1, LAMB2, OMD, TBX19, LAG3, SOAT2, TAF6, SRC, SLC8A1, SNRPN, RPS17, COPS3, MTMR9, RAD51, PGAP1, DGAT2, SLBP, BRIP1, PLVAP, PLCB4, HSP90B1, FZD1, OGG1, SYTL4, RET, PFKFB2, SLC1A4, S100A14, CLSTN2, ABCC6, ACADVL, TGM1, B3GALNT2, CDC25B, UFM1, PGM3, ARL3, TNIP2, NEUROD2, RIPK2, IFT20, PMS1, SLC6A9, CD38, SMO, RPS26, BMP2, PARL, THRA, PAX1, ASXL2, CCNK, PIP5K1A, RPS25, AFG3L2, RALGPS1, DEFB103A, RIC3, SYP, VPS33A, STXBP1, MAPKAPK5, SOD2, PTEN, CYP17A1, RPL26, KCNQ2, IL12A, NDP, ZC3H12A, PCCB, SLC22A4, BAK1, IFT52, DAG1, PIK3CG, JAM2, SHARPIN, RREB1, PIAS1, STIM1, RAB28, SYPL1, PLAG1, TMCO1, BSG, RGL2, UBA52, PICALM, TRIM21, CAPN1, HSD3B7, NUP153, TSEN34, PPIA, IL21, IQGAP1, PRKACA, CDC27, PHGDH, USP7, PIGO, ADNP, NSD1, ACHE, CD74, KPNB1, TREX1, ATP6V0A1, VCAM1, PAK3, BCORL1, PIK3CB, NME3, NDUFS3, CD14, HDAC4, ALG13, SRF, MGAM, SCN3A, PTPRM, PROK2, XPR1, PRKAR1A, RUNX1, ACTG1, PRDX2, TRAF1, CHD7, NAB2, NEU1, RAB8B, RYR1, TRIM24, TUBGCP6, AP2M1, RNF113A, SAV1, TMEM129, FOXH1, SDHD, ZDHHC3, P2RY12, MYO5C, GLDC, NFKB2, FSD1, ECHDC3, DTL, SP1, SH3BP5L, VIM, MPI, WWC3, PTPRC, TGFBI, RFWD3, SLC9A1, FMNL3, SLC9A2, SIX3, TNFRSF6B, MUC2, PMM2, UBE3B, SBF1, RPL6, ATP1B2, CC2D1A, CD2, ABCC11, KMO, IL33, ATP12A, LEF1, LRP1, WAS, SPTAN1, VEGFB, PDHB, GLT8D1, SERINC4, PTPRN2, EP300, SYK, PLEKHA1, PSMA6, SUMO2, RP1L1, ALMS1, ICOS, GATA1, PIN1, FANCA, TCN2, PPIG, SMARCD1, CHCHD2, CCDC28B, CCR6, NKAP, ZMYND10, RND2, MUSK, EIF2AK4, VANGL1, PSMD9, ENTPD5, PRKCSH, DNAI1, PKD2, SLC4A1, USP30, MYOCD, SFRP1, IKBKE, DCTN4, ARHGEF10L, STXBP3, PRKAG3, IER3IP1, RGS4, SKIL, FRG1, EXOC1, PLK1, MRPL51, COG6, RAF1, ASMT, MYO9A, OGDH, PSMC1, TBK1, CUL4B, SKI, MAP2K2, NEK9, CFLAR, PSMA5, ABCB11, NKX2-6, USP8, POLR2F, SPINT1, MED12, RNF7, ATP6V1E1, ADCK1, JUP, TOR1A, TFDP2, SCARF1, CPT2, GPSM3, KIT, MGAT2, CDC34, MSN, FANCE, PEX3, PTN, PDK4, NCOR1, PEX6, SLC8A3, JMJD1C, PLN, BRSK1, SLC6A4, TAF1, SGCG, PEX14, NDUFA11, MAGEL2, UBE2D3, IFT122, HLA-B, ANKH, TAL1, RAP1A, F8, NUMA1, S100A8, WFDC8, MAPK11, VPS29, SUCLG1, TRPV5, TRPC6, SH3PXD2B, MYO1D, NRAS, PUS7, SETBP1, MAPKAPK3, DIXDC1, BMP7, RAC2, STAC3, MRPS2, TBCD, USP10, STAG1, GNAT2, ARFGAP1, EXTL3, TRIM2, BAG5, OFD1, AFF2, EPM2AIP1, KIF5A, PER3, AJAP1, FAS, RAP1GDS1, LACRT, VPS13B, KLF4, PPP1R12A, ARHGEF5, RGS6, TPM3, ATP2B4, TRPV6, RPS20, ELOVL5, SHC3, RPS21, PITX1, HFM1, MST1, TLR9, MTMR8, BCL6, CENPF, NTRK2, RPL18, RPS6KA3, ARRB1, LTA, OTUB2, NAGA, ZMYND15, STAT5B, PPIB, PDE6D, FKRP, BNIP3L, CHMP6, CDC42, VPS11, RRAS, CNOT2, ELOVL4, CBFB, NASP, MDFI, SMARCB1, HLA-DRB1, OAZ1, TAGLN2, MFN2, SLC23A1, BCOR, OR6V1, ACAT1, SEMA4G, ATP2A3, PSMB9, NEFL, ARHGAP4, RRM2B, ACSL4, STAT3, NEB, DDO, MAN1A1, SFXN5, INSIG1, MAP4K4, PPP1R9B, RHOC, FASLG, CTSF, CCL28, BCL2, GATA4, PDK2, CCL3L1, MAPK1, PELO, PRKRA, HOMER2, PDE1A, PIK3R1, POU4F1, BMPR1A, LATS1, ERCC4, SYT5, DZIP1L, LSR, RPL21, RGS10, TWIST1, PKIB, ZNF655, DNM2, SVIL, ITCH, GORASP1, SUCNR1, FXR1, OR4A15, ABCC9, IDS, PACS2, PSMA3, RAB11FIP3, CDC50A, CLCNKB, YY1, TINF2, SLAMF7, MRPS17, RBM12, OR2A42, UBE2E1, PRNP, PKD1, C5AR1, SLC4A7, SCP2, RBM8A, RARRES2, PIGT, CCBE1, TFAP2A, TRIP11, FANCF, AIP, TNFRSF12A, CYFIP2, NCF1, NOG, WAC, IKBKG, RPS7, PEX13, SMAD4, PKLR, PSMB1, PNKP, NCF2, DMPK, AP4E1, EBP, AHDC1, OR2T29, RPL27, ZMPSTE24, DHX34, TNP1, CARD11, ATP7A, MMP2, NAGLU, RBM10, DERA, NOS1, CEP57, KIFC2, SERPING1, MAD2L2, PORCN, LRP8, PLA2G4C, CUL3, TRIM8, RPS3, RASA2, PEX12, RAP2C, RAB11A, PAK1, EPC1, JAG1, AKT2, BRD2, SMARCE1, RHOG, KCNJ10, GCDH, CASP5, SYAP1, CBR4, SMARCD3, ETFB, TLR4, OAS2, REST, PARS2, EIF2AK3, STX16, ALDH3A2, NSF, CALM1, WNT11, LMNB1, OPLAH, HIP1R, SLC11A2, MVD, ALKBH1, PIGN, STAT1, TCF20, LMBRD1, TRPV4, PABPN1, LZTR1, DPM2, RPL31, MMAB, CD47, NDUFB11, GDF5, HMOX2, MDH2, PTK2, SMAD3, GLRX5, RFC2, ZSWIM6, MAPK8, TGFBR2, GAB2, CDC14A, BAZ1B
